Gene lists read by software from the paper's tables and supplementary files (Rummagene). Names were converted to human gene symbols, whatever the organism studied; row order is not kept.

Genes (6): TLR4 HGF CD68 IL6 PECAM1 FUT4
Column: 1479-5876-8-112.nxml--Primary_antibody; 1479-5876-8-112.nxml--Condition
Caption: see below and a stromal compartment, and immuno-reactivity was examined within each compartment (Table **2**)  Percentage of cells present within each tissue compartmentCompartmentMarkerCD31HGFCD68CD15TLR-4IL-6

Paper: PMC2997091
